Paper: PMC11094494
Source: Rummagene, which extracts columns of genes from supplementary tables. Genes are given as human symbols even where the study used another organism, and not in the table's order.

Column: jgo-15-02-681.nxml-Table_2-Mutation
Genes (19): ATM, CDKN2A, FBXW7, KRAS, TP53, APC, PTEN, STK11, NRAS, DDX11, SMAD4, ARID1A, BRAF, RB1, AMER1, ERBB2, PIK3CA, PIK3R1, MYC
